Paper: PMC5423039
Gene lists read by software from the paper's tables and supplementary files (Rummagene). Names were converted to human gene symbols, whatever the organism studied; row order is not kept.

Column: WJG-23-3022.nxml--BRAF
Caption: or global hypomethylation of DNA. One example of hypomethylation in CRC is the gene LINE-**1**  Selected CpG island methylation phenotype genes[33]HAND1CACNA10MGMTFBN2THBDUCHL1STOX2
Genes (7): CHFR, CRABP1, HIC1, IGF2, NEUROG1, PRDM2, TIMP3

Column: WJG-23-3022.nxml--P14
Caption: or global hypomethylation of DNA. One example of hypomethylation in CRC is the gene LINE-**1**  Selected CpG island methylation phenotype genes[33]HAND1CACNA10MGMTFBN2THBDUCHL1STOX2
Genes (7): ADAMTS1, DUSP26, EDIL3, LOX, RUNX3, SOCS1, WRN

Column: WJG-23-3022.nxml--RASSF2
Caption: or global hypomethylation of DNA. One example of hypomethylation in CRC is the gene LINE-**1**  Selected CpG island methylation phenotype genes[33]HAND1CACNA10MGMTFBN2THBDUCHL1STOX2
Genes (6): FBN2, HAND1, MGMT, STOX2, THBD, UCHL1
